Paper: PMC3590652
Source: Rummagene, which extracts columns of genes from supplementary tables. Genes are given as human symbols even where the study used another organism, and not in the table's order.

Column: bjc2012548a.nxml--Gene
Caption: best response when compared with patients experiencing SD, PR or CR as best response (**Table 5**)  Distribution of SNP genotypes in patients exhibiting progressive disease and partial response as the best responseGenes involved in pharmacokineticsABCB1CYP3A5NR1/2NR1/3Genes involved in pharmacodynamicsPDGFRAVEGFR2VEGFR3Genes in alternative proangiogenic factorsFGFR2IL8
Genes (8): FGFR2, FLT4, CYP3A5, ABCB1, PDGFRA, KDR, HIF1A, CXCL8

Column: bjc2012548a.nxml--Gene_a_SNP_ID; bjc2012548a.nxml--Gene_a
Genes (7): FGFR2, ABCB1, PDGFRA, FLT4, CXCL8, KDR, CYP3A5
